Paper: PMC9016047
Source: Rummagene, which extracts columns of genes from supplementary tables. Genes are given as human symbols even where the study used another organism, and not in the table's order.

Column: 12035_2022_2762_MOESM1_ESM.docx-0-ExoQ_-_Exosomal_proteome_1
Caption: higher total number of proteins identified by MS when compared to ExoS (p ≤ 0.0**1**)  Supplementary file1 (DOCX 255 KB)
Genes (213): A1BG A2M ABCE1 ACAP2 ACCSL ACTB ACTBL2 AFF2 AFM AGBL1 AGT AHSG AKIRIN2 ALB AMBP ANXA2 APCS APOA1 APOA2 APOA4 APOB APOC3 APOD APOE APOH APOL1 APOM ATIC AZGP1 BBX BICDL2 C14orf39 C1QA C1QB C1QC C1R C1S C2 C3 C4A C4B C4BPA C4BPB C5 C6 C7 C8A C8B C8G C9 CCDC73 CCDC87 CD5L CFAP54 CFAP57 CFB CFH CFHR1 CFHR2 CFHR4 CFI CFP CHPF2 CHRDL2 CLEC3B CLU CMBL CNDP1 CNOT1 COL16A1 COMP CP CPN2 CRP CTAGE15 DDX23 DHX9 DLGAP1 DRC11L DSG1 DST ECM1 EFEMP1 EPHA1 ETS2 F11 F12 F13B F2 FABP5 FANCD2OS FBLN1 FCGBP FCGR2C FCN3 FN1 FYB2 GC GIT2 GLB1 GPLD1 GPX3 GRIK3 GSN H4C1 HABP2 HBA1 HBB HBD HCFC1 HP HPR HPX HRG HRNR IFI44 IGFALS IGL IGLL1 ITGAE ITIH1 ITIH2 ITIH3 ITIH4 JCHAIN KIF1A KLKB1 KLRG2 KNG1 KPRP KRT1 KRT10 KRT14 KRT16 KRT17 KRT2 KRT24 KRT3 KRT5 KRT6A KRT6B KRT6C KRT85 KRT9 LCP2 LGALS3BP LGALS7 LPA LRG1 MAML1 MASP1 MASP2 MCM6 MKS1 MST1 MT-ND3 MUCL3 NFE2L2 NT5C3A OR7E24 ORM1 PC PF4 PGLYRP2 PIKFYVE PLEC PLG PLRG1 POLQ PON1 POTEF PPARA PPBP PPP1R12B PRKDC PROS1 PRSS1 PTPN4 PZP R3HDM2 RAPGEF6 RBP4 RIPOR3 RPRD2 RPS27A S100A8 SAA1 SAA4 SCN11A SDC4 SERPINA1 SERPINA3 SERPINA5 SERPINC1 SERPIND1 SERPINF1 SERPINF2 SERPING1 SFN SRPX STK31 TF THBS1 THBS4 TJP2 TTLL12 TTN TTR UBR3 VTN VWF ZNF223 ZNF774

Column: 12035_2022_2762_MOESM1_ESM.docx-1-ExoS_-_Exosomal_proteome_1
Caption: higher total number of proteins identified by MS when compared to ExoS (p ≤ 0.0**1**)  Supplementary file1 (DOCX 255 KB)
Genes (153): A1BG A2M ADAMTS1 AGT ALB AMBP APCS APOA1 APOA4 APOB APOD APOE APOH APOL1 APOM ATIC AZGP1 C1QA C1QC C1R C1S C2 C3 C4A C4B C4BPA C4BPB C5 C6 C7 C8B C8G C9 CD5L CFB CFH CFHR1 CFHR2 CFP CHD5 CLEC3B CLTC CLU CP CRP DHX9 DSG1 ECM1 ECPAS ENPP2 ENTPD6 F12 F13B F2 FBLN1 FCGBP FCN3 FIBCD1 FN1 GC GDF3 GSN H4C1 HBA1 HBB HBD HP HPR HPX HRG HRNR HSPB1 IGFALS IGL IGLL1 ITIH1 ITIH2 ITIH3 ITIH4 JCHAIN KIF1B KLF9 KLK1 KLKB1 KNG1 KPRP KRT1 KRT10 KRT14 KRT16 KRT2 KRT5 KRT6A KRT6B KRT6C KRT9 LGALS3BP LGALS7 LPA LRTOMT MASP2 MCM3 MLLT1 MORC1 MYO9A NANP NEBL NISCH ORM1 PDK3 PGLYRP2 PIEZO2 PIKFYVE PILRB PLG PON1 POTEF PPBP PPP4R1 PRH1 PRKCH PROS1 PRSS1 PTPN4 PTPRB PZP RAB11FIP5 RBP4 RETSAT RNF40 SAA1 SAA4 SERPINA1 SERPINA3 SERPINC1 SERPIND1 SERPINF1 SHBG SOS2 STAR TAF8 TASP1 TF THBS1 THBS4 TMEM131 TPCN1 TTR URB2 VPS13D VTN VWF WASL

Column: 12035_2022_2762_MOESM1_ESM.docx-2-Overlap_of_proteins_identified_using_ExoQ_and_ExoS_1
Caption: higher total number of proteins identified by MS when compared to ExoS (p ≤ 0.0**1**)  Supplementary file1 (DOCX 255 KB)
Genes (113): A1BG A2M AGT ALB AMBP APCS APOA1 APOA4 APOB APOD APOE APOH APOL1 APOM ATIC AZGP1 C1QA C1QC C1R C1S C2 C3 C4A C4B C4BPA C4BPB C5 C6 C7 C8B C8G C9 CD5L CFB CFH CFHR1 CFHR2 CFP CLEC3B CLU CP CRP DHX9 DSG1 ECM1 F12 F13B F2 FBLN1 FCGBP FCN3 FN1 GC GSN H4C1 HBA1 HBB HBD HP HPR HPX HRG HRNR IGFALS IGL IGLL1 ITIH1 ITIH2 ITIH3 ITIH4 JCHAIN KLKB1 KNG1 KPRP KRT1 KRT10 KRT14 KRT16 KRT2 KRT5 KRT6A KRT6B KRT6C KRT9 LGALS3BP LGALS7 LPA MASP2 ORM1 PGLYRP2 PIKFYVE PLG PON1 POTEF PPBP PROS1 PRSS1 PTPN4 PZP RBP4 SAA1 SAA4 SERPINA1 SERPINA3 SERPINC1 SERPIND1 SERPINF1 TF THBS1 THBS4 TTR VTN VWF

Column: 12035_2022_2762_MOESM1_ESM.docx-3-Unnamed_0
Caption: higher total number of proteins identified by MS when compared to ExoS (p ≤ 0.0**1**)  Supplementary file1 (DOCX 255 KB)
Genes (146): A1BG A2M ACAP2 ACTB ACTBL2 AFM AGT AHSG ALB AMBP ANXA2 APCS APOA1 APOA2 APOA4 APOB APOC3 APOD APOE APOH APOL1 APOM AZGP1 C1QA C1QB C1QC C1R C1S C2 C3 C4A C4B C4BPA C4BPB C5 C6 C7 C8A C8B C8G C9 CD5L CFB CFH CFHR1 CFHR2 CFI CFP CLEC3B CLU CNDP1 CP CPN2 CRP DHX9 DSG1 DST ECM1 EFEMP1 F11 F12 F13B F2 FABP5 FBLN1 FCGBP FCN3 FN1 GC GPX3 GSN HABP2 HBA1 HBB HBD HP HPR HPX HRG IGFALS IGL IGLL1 ITIH1 ITIH2 ITIH3 ITIH4 JCHAIN KLKB1 KNG1 KRT1 KRT10 KRT14 KRT16 KRT17 KRT2 KRT24 KRT3 KRT5 KRT6A KRT6B KRT6C KRT85 KRT9 LCP2 LGALS3BP LGALS7 LPA LRG1 MASP1 MASP2 MST1 ORM1 PF4 PGLYRP2 PLEC PLG PON1 POTEF PPBP PRKDC PROS1 PRSS1 PZP R3HDM2 RBP4 RPS27A S100A8 SAA1 SAA4 SERPINA1 SERPINA3 SERPINA5 SERPINC1 SERPIND1 SERPINF1 SERPINF2 SERPING1 SFN TF THBS1 THBS4 TJP2 TTN TTR VTN VWF

Column: 12035_2022_2762_MOESM1_ESM.docx-4-Unnamed_0
Caption: higher total number of proteins identified by MS when compared to ExoS (p ≤ 0.0**1**)  Supplementary file1 (DOCX 255 KB)
Genes (112): A1BG A2M AGT ALB AMBP APCS APOA1 APOA4 APOB APOD APOE APOH APOL1 APOM AZGP1 C1QA C1QC C1R C1S C2 C3 C4A C4B C4BPA C4BPB C5 C6 C7 C8B C8G C9 CD5L CFB CFH CFHR1 CFHR2 CFP CLEC3B CLTC CLU CP CRP DHX9 DSG1 ECM1 F12 F13B F2 FBLN1 FCGBP FCN3 FN1 GC GSN HBA1 HBB HBD HP HPR HPX HRG HSPB1 IGFALS IGL IGLL1 ITIH1 ITIH2 ITIH3 ITIH4 JCHAIN KLKB1 KNG1 KRT1 KRT10 KRT14 KRT16 KRT2 KRT5 KRT6A KRT6B KRT6C KRT9 LGALS3BP LGALS7 LPA MASP2 ORM1 PGLYRP2 PLG PON1 POTEF PPBP PRKCH PROS1 PRSS1 PZP RBP4 SAA1 SAA4 SERPINA1 SERPINA3 SERPINC1 SERPIND1 SERPINF1 SHBG TF THBS1 THBS4 TTR VTN VWF WASL
